Paper: PMC11828994
Source: Rummagene, which extracts columns of genes from supplementary tables. Genes are given as human symbols even where the study used another organism, and not in the table's order.

Column: 41467_2025_56867_MOESM3_ESM.xlsx-down_FC_0_8_P_0_01-gene_name
Genes (301): ABHD14B, ABHD17C, ACSS1, ACTR3B, ADAMTS1, ADGRA2, ADISSP, ADORA2B, ADRA2C, AGPAT5, AIMP2, AKR1A1, ALDH1B1, ALDH1L2, AMER1, ANAPC15, ANTKMT, APOO, APRT, ARL2, ARRB1, ASB13, ASPNAT, ASS1, ATIC, ATP5MC2, B4GALT2, B9D1, BCAT1, BLOC1S4, BLOC1S5, BMP6, BOP1, C15orf61, C17orf58, C1orf74, CA2, CA8, CABLES1, CARM1, CBS, CCDC25, CCDC71, CCDC85B, CCND1, CCR10, CDC42EP1, CDCA7, CDIN1, CDK5RAP2, CENPV, CHCHD10, CISD3, CMC1, COA4, COMMD6, COMTD1, COX8A, CRADD, CTH, CXXC4, DARS2, DCTPP1, DEAF1, DEDD, DHCR7, DMAC1, DNAJC12, DNPH1, DPAGT1, DPH6, DPM3, DUSP9, DUT, DYNC2I2, E2F5, ECH1, EIF4EBP1, EIF5A, EIF5AL1, ELOVL6, EN2, ENOX1, EPHA8, ESD, EXOSC4, EXOSC5, EYA1, F12, FABP5, FAM216A, FANCE, FAR2, FBXL15, FDFT1, FJX1, FNDC10, FSCN1, FXN, GAL, GART, GEMIN6, GJA1, GNG4, GREB1, GRPEL2, GTF2E2, GTF2H2C, GTF3A, GTF3C6, GUCY1A1, GUSB, GYPC, HAGHL, HDDC3, HEBP1, HES4, HEY1, HILPDA, HMGA2, HMGCS1, HRK, HSPE1, IFRD2, IGFBP5, IMPACT, INSIG1, IRS1, ISOC2, JPH1, KCNJ12, KCNJ8, KCTD12, KCTD15, KICS2, KLF15, KLF9, LDHA, LIN28B, LONRF1, LPAR3, LRATD2, LRRC20, MACROD1, MAK16, MAP2K6, MATK, METTL3, MID1IP1, MIEN1, MMAB, MMP23B, MRPL12, MRPL17, MRPL24, MRPL3, MRPL57, MRPS12, MRPS18C, MRPS34, MT2A, MTHFD1L, MTHFD2, MYB, MYC, MYOM2, NALF2, NANP, NCBP2AS2, NCS1, NDRG1, NDUFAF4, NDUFAF8, NDUFS2, NEFL, NME1, NME3, NME4, NOG, NPM3, NRARP, NREP, NTHL1, NUDCD2, NUP35, NUP37, NUPR1, OXLD1, PACSIN3, PAGR1, PAK1IP1, PARVB, PCYOX1L, PEX7, PHGDH, PINX1, PKIA, PLAC1, PNMA6A, PNO1, POLD2, POLR3G, POLR3K, POP7, POU3F2, PPP1R14A, PPP1R14B, PPP1R35, PRELID1, PRMT3, PSAT1, PSD3, PSMB5, PTMA, PYCR1, RAC3, RASL10B, RBX1, RCOR2, RHOB, RIDA, RMI2, RNF170, RPF2, RPL17, RPL22L1, RPL26, RPL35A, RPP25L, RPS15, RPS17, RPSA2, RSAD1, RUNX1T1, S100A13, SAC3D1, SAMD4A, SCD, SDHAF3, SEH1L, SERTAD4, SH2D4A, SHLD1, SHLD2, SHMT2, SIGMAR1, SIX2, SLC19A3, SLC25A15, SLC33A2, SLC39A4, SLC68A1, SLC6A9, SLC7A5, SLIRP, SLX4IP, SMIM19, SNAI2, SNRPE, SNRPG, SOCS2, SOX12, SPRY1, SRD5A3, SRM, STC2, STEAP3, STUB1, TBL1X, TEAD4, TEX15, TFAP4, TIMM13, TIMM8A, TMED10, TMEM129, TMEM158, TMEM177, TMEM243, TPGS1, TRIM65, TSEN15, TSPO, TWIST1, TXNL4A, TYSND1, TYW2, UCK2, UQCC3, UQCRQ, USP31, VARS1, WDR18, YARS1, YDJC, ZBTB12, ZDHHC2, ZIC3, ZNF22, ZNF485, ZNF580

Column: 41467_2025_56867_MOESM3_ESM.xlsx-down_FC_0_8_P_0_01-gene_id
Genes (302): ABHD14B, ABHD17C, ACSS1, ACTR3B, ADAMTS1, ADGRA2, ADISSP, ADORA2B, ADRA2C, AGPAT5, AIMP2, AKR1A1, ALDH1B1, ALDH1L2, AMER1, ANAPC15, ANTKMT, APOO, APRT, ARL2, ARRB1, ASB13, ASPNAT, ASS1, ATIC, ATP5MC2, B4GALT2, B9D1, BCAT1, BLOC1S4, BLOC1S5, BMP6, BOP1, C15orf61, C17orf58, C1orf74, CA2, CA8, CABLES1, CARM1, CBS, CCDC25, CCDC71, CCDC85B, CCND1, CCR10, CDC42EP1, CDCA7, CDIN1, CDK5RAP2, CENPV, CHCHD10, CISD3, CMC1, COA4, COMMD6, COMTD1, COX8A, CRADD, CTH, CXXC4, DARS2, DCTPP1, DEAF1, DEDD, DHCR7, DMAC1, DNAJC12, DNPH1, DPAGT1, DPH6, DPM3, DUSP9, DUT, DYNC2I2, E2F5, ECH1, EIF4EBP1, EIF5A, EIF5AL1, ELOVL6, EN2, ENOX1, EPHA8, ESD, EXOSC4, EXOSC5, EYA1, F12, FABP5, FAM216A, FANCE, FAR2, FBXL15, FDFT1, FJX1, FNDC10, FSCN1, FXN, GAL, GARS1, GART, GEMIN6, GJA1, GNG4, GREB1, GRPEL2, GTF2E2, GTF2H2C, GTF3A, GTF3C6, GUCY1A1, GUSB, GYPC, HAGHL, HDDC3, HEBP1, HES4, HEY1, HILPDA, HMGA2, HMGCS1, HRK, HSPE1, IFRD2, IGFBP5, IMPACT, INSIG1, IRS1, ISOC2, JPH1, KCNJ12, KCNJ8, KCTD12, KCTD15, KICS2, KLF15, KLF9, LDHA, LIN28B, LOC102724159, LOC102724560, LONRF1, LPAR3, LRATD2, LRRC20, MACROD1, MAK16, MAP2K6, MATK, METTL3, MID1IP1, MIEN1, MMAB, MRPL12, MRPL17, MRPL24, MRPL3, MRPL57, MRPS12, MRPS18C, MRPS34, MT2A, MTHFD1L, MTHFD2, MYB, MYC, MYOM2, NALF2, NANP, NCBP2AS2, NCS1, NDRG1, NDUFAF4, NDUFAF8, NDUFS2, NEFL, NME1, NME3, NME4, NOG, NPM3, NRARP, NREP, NTHL1, NUDCD2, NUP35, NUP37, NUPR1, OXLD1, PACSIN3, PAGR1, PAK1IP1, PARVB, PCYOX1L, PEX7, PHGDH, PINX1, PKIA, PLAC1, PNMA6A, PNO1, POLD2, POLR3G, POLR3K, POP7, POU3F2, PPP1R14A, PPP1R14B, PPP1R35, PRELID1, PRMT3, PSAT1, PSD3, PSMB5, PTMA, PYCR1, RAC3, RASL10B, RBX1, RCOR2, RHOB, RIDA, RMI2, RNF170, RPF2, RPL17, RPL22L1, RPL26, RPL35A, RPP25L, RPS15, RPS17, RSAD1, RUNX1T1, S100A13, SAC3D1, SAMD4A, SCD, SDHAF3, SEH1L, SERTAD4, SH2D4A, SHLD1, SHLD2, SHMT2, SIGMAR1, SIX2, SLC19A3, SLC25A15, SLC33A2, SLC39A4, SLC68A1, SLC6A9, SLC7A5, SLIRP, SLX4IP, SMIM19, SNAI2, SNRPE, SNRPG, SOCS2, SOX12, SPRY1, SRD5A3, SRM, STC2, STEAP3, STUB1, TBL1X, TEAD4, TEX15, TFAP4, TIMM13, TIMM8A, TMED10, TMEM129, TMEM158, TMEM177, TMEM243, TPGS1, TRIM65, TSEN15, TSPO, TWIST1, TXNL4A, TYSND1, TYW2, UCK2, UQCC3, UQCRQ, USP31, VARS1, WDR18, YARS1, YDJC, ZBTB12, ZDHHC2, ZIC3, ZNF22, ZNF485, ZNF580

Column: 41467_2025_56867_MOESM3_ESM.xlsx-up_FC_1_2_P_0_01-gene_name
Genes (324): ABAT, ABCA7, ABCD4, ABHD2, ABHD4, ABTB1, ACADVL, ADAM32, ADCY6, AHRR, AIP, AK9, AKT1S1, ALG12, AP5Z1, APH1B, APLP1, APOL2, ARFGEF3, ARHGAP33, ARID4A, ATG9B, ATN1, ATOSA, ATOSB, B4GALT3, BBIP1, BEND5, BLTP1, BRD8, BRSK1, BTN2A2, C2CD2L, CACNA2D2, CALCOCO1, CAPN5, CCDC136, CCDC142, CCDC186, CD2BP2, CDH24, CEMIP2, CENATAC, CENPI, CENPL, CEP162, CEP295, CFAP184, CHD2, CHPF2, CLCN6, CLCN7, CLDN15, CLK1, CNNM2, CNOT4, CNTN1, COL1A1, CSAD, CTSA, CTSD, CUEDC2, CYLD, CYP20A1, CYTH2, DENND3, DGKQ, DHX38, DMAP1, DMPK, DNAJC3, DNAL1, DOK3, DOK4, DST, EHD3, EVI5L, FAM13B, FAM219A, FAM241B, FBRS, FBXO45, FCGRT, FCHSD1, FKBP11, FLNA, FN1, FSTL1, GABARAPL1, GALT, GBA1, GBF1, GIT2, GJB2, GLMP, GNS, GOLGA2, GOLGB1, GPR137, GPX3, H2BC11, H2BC12, HACD2, HAP1, HAPLN3, HBP1, HCN3, HECTD4, HFM1, HID1, HLA-E, HMOX1, HOXA2, HOXA5, HOXA6, HOXB3, HOXD10, HOXD9, HPSE, HSPA1A, HSPA1B, IFFO1, INPP5E, IQCE, IQGAP3, ITGA7, KDM2A, KIAA0319, KIF24, KPTN, L3MBTL1, LAMB2, LETM2, LMNTD2, LMO7, LRCH4, LRSAM1, LY6G5B, LYRM1, MAFG, MAN1A2, MAN2B2, MANSC1, MAP1A, MAP3K9, MAPK8IP3, MFSD1, MICAL1, MICALL2, MICB, MNMIP1, MPDU1, MRPL36, MRPL53, MT-CYB, MT-ND5, MTM1, MVD, MXD1, MYEF2, MYH14, NAGK, NAT1, NBPF11, NBPF12, NBPF14, NBR1, NCKAP5L, NDOR1, NDUFB5, NECAB3, NELFE, NEU1, NFKBIB, NKTR, NPIPB11, NQO1, NR1I3, NRP1, NUCB2, OPTN, OS9, OSBPL2, OSCP1, PARD6A, PBXIP1, PCED1A, PCSK4, PCSK7, PEA15, PGPEP1, PHF1, PHTF1, PIR, PLEKHA2, PLEKHB1, PLPP5, PLXNA3, PLXNB1, POFUT2, PPP1R12B, PPP1R15A, PPT2, PRR36, PRRT3, PRSS23, PTCH2, PXDN, QRICH2, RAB27A, RAB36, RAB3B, RACGAP1, RAET1G, RGL2, RIOK3, RIPK1, RIT1, RNASEL, SCPEP1, SCYL3, SDF4, SEC61A2, SECISBP2L, SEMA3C, SERINC2, SEZ6L2, SFXN5, SHISA2, SIRT7, SKIC2, SLC12A7, SLC17A5, SLC26A11, SLC26A6, SLC35A2, SLC38A12, SMARCA1, SMPD1, SORT1, SPHK2, SPRED2, SPRED3, SPTAN1, SPTB, STAG3, STAR, STAT2, STK36, STRIP2, STX10, SUPT5H, SYNE2, SYTL4, SYVN1, TAB3, TACC1, TAOK2, TAPBP, TBC1D22B, TBC1D3G, TCTN2, TDRD7, TEPSIN, TFAP2C, TGFB1I1, TIMP1, TIMP2, TJP3, TM7SF2, TM9SF4, TMEM101, TMEM131, TMEM17, TMEM179, TMEM59, TMEM59L, TMEM79, TMEM94, TOMM40L, TOR1AIP1, TOX2, TP53INP1, TP53INP2, TPP1, TRIM36, TRIM62, TROAP, TRPV4, TSLIG1, TSPAN9, TTI2, UBC, UFD1, ULBP2, ULK1, UNC119, UNKL, USE1, USP20, USP21, VPS13D, VWA5B2, WASHC2A, WASHC2C, WBP1L, WDFY3, WFS1, WHAMM, YPEL5, ZBTB11, ZBTB17, ZCCHC12, ZFYVE1, ZMAT2, ZNF219, ZNF512B, ZNF608, ZNF689, ZNF721, ZNF747, ZNF764, ZNF888, ZSWIM8

Column: 41467_2025_56867_MOESM3_ESM.xlsx-up_FC_1_2_P_0_01-gene_id
Genes (323): ABAT, ABCA7, ABCD4, ABHD2, ABHD4, ABTB1, ACADVL, ADAM32, ADCY6, AHRR, AIP, AK9, AKT1S1, ALG12, AP5Z1, APH1B, APLP1, APOL2, ARFGEF3, ARHGAP33, ARID4A, ATG9B, ATN1, ATOSA, ATOSB, B4GALT3, BBIP1, BEND5, BLTP1, BRD8, BRSK1, BTN2A2, C2CD2L, CACNA2D2, CALCOCO1, CAPN5, CCDC136, CCDC142, CCDC186, CD2BP2, CDH24, CEMIP2, CENATAC, CENPI, CENPL, CEP162, CEP295, CFAP184, CHD2, CHPF2, CLCN6, CLCN7, CLDN15, CLK1, CNNM2, CNOT4, CNTN1, COL1A1, CSAD, CTSA, CTSD, CUEDC2, CYLD, CYP20A1, CYTH2, DENND3, DGKQ, DHX38, DMAP1, DMPK, DNAJC3, DNAL1, DOK3, DOK4, DST, EHD3, EVI5L, FAM13B, FAM219A, FAM241B, FBRS, FBXO45, FCGRT, FCHSD1, FKBP11, FLNA, FN1, FSTL1, GABARAPL1, GALT, GBA1, GBF1, GIT2, GJB2, GLMP, GNS, GOLGA2, GOLGB1, GPR137, GPX3, H2BC11, H2BC12, HACD2, HAP1, HAPLN3, HBP1, HCN3, HECTD4, HFM1, HID1, HLA-E, HMOX1, HOXA2, HOXA5, HOXA6, HOXB3, HOXD10, HOXD9, HPSE, HSPA1A, HSPA1B, IFFO1, INPP5E, IQCE, IQGAP3, ITGA7, KDM2A, KIAA0319, KIF24, KPTN, L3MBTL1, LAMB2, LETM2, LMNTD2, LMO7, LOC122513141, LRCH4, LRSAM1, LY6G5B, LYRM1, MAFG, MAN1A2, MAN2B2, MANSC1, MAP1A, MAP3K9, MAPK8IP3, MFSD1, MICAL1, MICALL2, MICB, MNMIP1, MPDU1, MRPL36, MRPL53, MTM1, MVD, MXD1, MYEF2, MYH14, NAGK, NAT1, NBPF11, NBPF12, NBPF14, NBR1, NCKAP5L, NDOR1, NDUFB5, NECAB3, NELFE, NEU1, NFKBIB, NKTR, NPIPB11, NQO1, NR1I3, NRP1, NUCB2, OPTN, OS9, OSBPL2, OSCP1, PARD6A, PBXIP1, PCED1A, PCSK4, PCSK7, PEA15, PGPEP1, PHF1, PHTF1, PIR, PLEKHA2, PLEKHB1, PLPP5, PLXNA3, PLXNB1, POFUT2, PPP1R12B, PPP1R15A, PPT2, PRR36, PRRT3, PRSS23, PTCH2, PXDN, QRICH2, RAB27A, RAB36, RAB3B, RACGAP1, RAET1G, RGL2, RIOK3, RIPK1, RIT1, RNASEL, SCPEP1, SCYL3, SDF4, SEC61A2, SECISBP2L, SEMA3C, SERINC2, SEZ6L2, SFXN5, SHISA2, SIRT7, SKIC2, SLC12A7, SLC17A5, SLC26A11, SLC26A6, SLC35A2, SLC38A12, SMARCA1, SMPD1, SORT1, SPHK2, SPRED2, SPRED3, SPTAN1, SPTB, STAG3, STAR, STAT2, STK36, STRIP2, STX10, SUPT5H, SYNE2, SYTL4, SYVN1, TAB3, TACC1, TAOK2, TAPBP, TBC1D22B, TBC1D3G, TCTN2, TDRD7, TEPSIN, TFAP2C, TGFB1I1, TIMP1, TIMP2, TJP3, TM7SF2, TM9SF4, TMEM101, TMEM131, TMEM17, TMEM179, TMEM59, TMEM59L, TMEM79, TMEM94, TOMM40L, TOR1AIP1, TOX2, TP53INP1, TP53INP2, TPP1, TRIM36, TRIM62, TROAP, TRPV4, TSLIG1, TSPAN9, TTI2, UBC, UFD1, ULBP2, ULK1, UNC119, UNKL, USE1, USP20, USP21, VPS13D, VWA5B2, WASHC2A, WASHC2C, WBP1L, WDFY3, WFS1, WHAMM, YPEL5, ZBTB11, ZBTB17, ZCCHC12, ZFYVE1, ZMAT2, ZNF219, ZNF512B, ZNF608, ZNF689, ZNF721, ZNF747, ZNF764, ZNF888, ZSWIM8
